Paper: PMC4005760
Source: Rummagene, which extracts columns of genes from supplementary tables. Genes are given as human symbols even where the study used another organism, and not in the table's order.

Column: pone.0096105.s007.xlsx-Table_S1-Example_gene
Caption: The consensus VDR ChIP-seq summit locations presented in **Table S1**  VDR ChIP-seq peak locations. The border and summit locations of the 23,409 VDR ChIP-seq peaks obtained from ligand-stimulated (stim) and unstimulated (unstim) LPS-differentiated THP-1 cells (THP-1,LPS), undifferentiated THP-1 cells [20], the lymphoblastoid cell lines GM10855 and GM10861 [19], LX2 cells [22] and LS180 cells [21] are indicated. Genomic locations that are displayed in Figs. 2 and S4 are highlighted in red. Moreover, FE and fold change (FC) values are provided for each VDR location and cellular model. The DR3-type sequences below the summits of the peaks were determined by HOMER (score >9.184643) and the location of the binding site relative to the peak summit is indicated.(XLSX)  Click here for additional data file
Genes (8): NINJ1 TBP TRAK1 ASAP2 PTGER3 SP100 CAMP DENND6B
